Paper: PMC10033758 (part 2 of 4)
Gene lists read by software from the paper's tables and supplementary files (Rummagene). Names were converted to human gene symbols, whatever the organism studied; row order is not kept.

Column: Table2.XLSX-SKOV3HvsN20-Unnamed_3
Caption: Click here for additional data file
Genes (950): DYNC2H1, ARHGEF2, TBCK, SYDE1, SLC17A7, RNF6, CDH1, DNAH14, HES1, GDA, GHR, RPL10A, NAV3, MAPK13, TNFAIP6, ZSCAN31, H2AC15, INPP4B, NAA15, PLAAT3, UBR5, ABCD4, DMGDH, CYP24A1, SHPRH, ZFTRAF1, COPB1, SYNJ2, EEF2KMT, MAP3K8, KCNMA1, CERCAM, SNX2, NAB1, TUBB4B, UBE2C, HEY1, NPIPB6, PITPNM2, MYO5B, NOL8, PAM, TGFA, GPRC5C, NCF2, CADM4, RBM3, ZNF606, DDX28, RBM18, EPB41, MYL6, NPEPPS, KMO, PGK1, BTBD19, SLC44A2, MARVELD1, DCST1, VPS13A, TENM2, WFDC2, DIAPH3, CCDC171, EXOSC6, SRPK1, SLC22A17, UHRF2, RFTN1, CLK4, RUFY1, CTHRC1, TRAPPC6B, ODF2L, IFT57, PLEKHA5, ANXA8, LGALS1, SCFD1, DNAI4, TRIB3, HJURP, BIN1, TNNC1, SLC6A6, SFI1, CENPI, NAPRT, PABPC4, ATP5F1A, RFC5, NMUR2, B4GALNT1, METTL4, KANSL1L, SUN1, PPARG, SLC7A2, CFAP69, ITSN2, APOBEC3B, TELO2, EXT2, FGF1, SLC30A1, MAP2K6, JCAD, DDX20, TSPAN7, DMTF1, CADM1, CD34, S100A13, PNPLA6, NT5C2, SAXO6, TENT2, GYS1, AKR1C2, GOLGB1, ALDH3A2, ADD2, IL32, RNF10, RAB3IL1, GSR, FUT1, SPARC, ACSS2, CYB5A, INPPL1, ZWINT, FBXL17, P4HA2, FILIP1L, MRPS5, MAP3K7CL, ELMO1, ZNF585A, LPCAT1, SAP30BP, SPANXD, FN1, IVD, OXTR, DNAJC7, SRRM2, CLASRP, IDH3A, WDR74, TJP3, C12orf76, GFPT1, C18orf21, ERICH1, NPIPB3, MPZL2, DIMT1, HEATR5A, SPHK1, PGF, ASS1, PXK, KAZN, SYNE2, DDR2, CALD1, LTBP3, CHORDC1, MT1M, RMC1, PSAP, MRPS15, HNRNPLL, CEP15, MMP2, OBSCN, ARHGEF4, TUBB4A, KRT81, ANKRD12, MGAT4A, EYA1, MFN2, TCN2, SPAG4, CD68, NGEF, ASNS, KRT85, CEPT1, WDR83, TMEM47, HDDC2, TUBB8, AFTPH, MT1F, TSPAN5, GDF15, ABCA1, TAGLN2, KIFC1, AHCYL1, GATAD1, NUMB, ZNF490, SLC26A11, CGRRF1, UBE2G2, POTEF, CDK15, SUV39H1, TPM1, HIF1A, ITGB4, FAT4, FGF5, HMBS, TICRR, KLHDC4, KLF3, PALLD, SLX4, RPS6KA2, CLBA1, ZNF875, PAF1, IFT43, SRPK2, FBN2, NFKBIZ, PLEKHA7, CNTROB, COL5A3, JMJD1C, MT2A, KLF4, STK17A, ANK1, LDHA, SPG7, ABCC10, ITGA4, SNAI1, MITF, PYGL, AGXT2, MAP3K7, MPP3, CD163L1, CENPH, GAB1, ESPN, HSPG2, TCEA1, EIF5B, USO1, COL5A1, PTPRM, TRO, SCN9A, TRPT1, HKDC1, VIM, SNTB1, ATRX, PLEKHA8, ATP8B1, LITAF, DPY19L3, SCD, CTNS, SLC16A5, SFN, PTPRD, UBE2Q1, PRDM1, PSAT1, GALC, ZNF532, ADCY1, ZNF211, ZNF90, FANCA, GJB2, TMC6, KCNQ2, PLIN2, COL1A1, ARID4A, ZNF185, MT1G, ADA2, RGS3, F11R, ZNF33A, SREBF1, HECW1, TRIM16, CSRP1, U2AF1L4, GOT1, AQR, VSTM4, SQSTM1, ATR, HSPA9, HOXD3, PREPL, WDR12, NSD3, TNPO2, ZNF534, ZNF43, TMED9, PPP2R2C, DOCK2, MKNK2, NCOA1, KCNK5, SLC2A1, TRAIP, TMEM135, GNAL, CP, CHTOP, UAP1, LRRC41, TUT4, NDC1, PDLIM5, CASP8, CALCOCO1, PPP1R15A, ZNF780B, EPCAM, ZEB1, CLIC6, CCL20, MAP2K5, KIDINS220, RCN3, IDH1, STRN3, ATG12, GNE, TOX2, AMY2A, POLE4, SLC6A9, SIRPB1, CANT1, ETV5, ESRP1, DKK3, SHMT2, H2BC3, SPG11, GRTP1, REV3L, EPHA4, DAAM2, LCP1, PPARGC1A, CDCA5, MKX, TBC1D1, SHANK3, ADM, NRCAM, ASAH2B, KIF24, EHF, NOB1, SF3B3, ZBTB8A, PDE10A, CPM, PRSS3, GALNT14, TMEM268, KDM2B, TSPAN18, IHO1, ANKRD42, INCENP, OSBPL9, FXYD5, PCDHB6, SLCO2B1, SLC4A11, BCL2L12, GSTCD, MIEN1, SCAMP1, CABLES1, UBA5, PFKFB3, PDZD11, POLR3B, DST, CBX4, SYTL2, MALL, SECTM1, DRG2, GADD45A, NPY4R, DYNLT1, ERBIN, LUC7L, ANXA5, PDHX, SLCO2A1, ZNF638, ATOSA, MFAP2, POU5F1, H3C10, GLB1L, TACC3, SNAI2, WASHC2C, NUDT4, NFASC, DCHS1, NPIPB11, AGAP5, TRIQK, IGFBP2, NCAPH, SLC39A13, H2BC21, FAM107B, AKR1C1, PRSS12, MIA2, HECTD1, ZNF713, UPP1, PECR, ZNF816-ZNF321P, AKR1C3, KIF22, DERA, PPM1B, VPS13D, ZZZ3, STING1, NUPR1, NEB, GLIPR2, AFF1, TSNAXIP1, RND3, TAX1BP1, ADAM10, EGLN3, AP1M1, ALDOA, EYA4, OR2T3, CPSF2, TOB1, GOLGA4, SLC48A1, VAV3, ICA1L, PCDH10, DDX21, GTF2I, HACL2, ABCF1, HOXB6, PDS5A, PLEK2, PLEC, TIAM1, TRIM36, NQO1, LRRC17, HERC2, ENPP5, CTH, DENND2A, NCBP2, TASOR, OGA, CDCA7, WRAP73, ZNF454, ENDOG, SPC24, SUSD2, SMG6, GAD1, SEC14L2, PPP1R1B, ALDH3A1, ANKRD36, RAPGEF4, TPD52L1, DAW1, SLC12A7, ADAMTS5, SACK1A, STXBP6, CD99, COL4A3, F8, PPFIA1, SLC3A1, PRKAG2, CSNK1D, H1-2, FLOT1, ESR1, PLAC8, NCAM1, RUNX1, RPAIN, POTEJ, CYP2S1, RCAN2, HK2, PTGS2, TENM3, CCDC169, PGD, SLC29A1, PCDH11X, CBLN2, RHOF, DDIT3, STAG3, NCKAP5L, NID1, MECOM, HDGF, COBLL1, AGO4, ABTB3, ARPC5, CD59, PKD2, CDKN2AIP, RAD23B, DNAJB13, ATP10A, ANPEP, APEX1, H4C13, SLC34A2, TGFBI, ARPC4, PRDM8, YTHDC2, YARS1, CMTM3, PLAUR, S100P, MFAP5, CHAC1, RAB6B, MT1X, SETD2, LRCH2, RETREG1, SSBP4, TENT4B, RBM39, AJUBA, ANLN, KRT86, DMKN, QSOX1, TOGARAM1, PEPD, PPP1R3C, HLX, ITGB3BP, C8orf34, BTC, DHRS12, GNAO1, DENND10, CREB5, MOXD1, TMEM260, ZNF385B, ID3, MAPK8IP3, H2BC11, SPOCK3, CXCL1, GCLC, AMPH, ULK1, ALDH1A3, PCDH11Y, PARP3, TLE4, UBQLN4, PIK3AP1, COL6A2, CCBE1, CDC42EP1, ST3GAL4, VCAN, TTC8, ADSS1, POTEI, PTGS1, TXNL4B, APOL1, CCDC40, CXCL2, HLA-DMA, VKORC1, CCDC88C, TBC1D12, DDB2, NPIPB5, USP2, USP53, FEZ1, TRPM2, SYNE1, ZNF480, IQGAP3, TRAF4, ATE1, COASY, AKR1B1, GULP1, ARHGEF39, SYCE2, STK33, H1-3, MYH9, DDX11, TARS1, ZBTB7C, DFFA, CPEB2, SIRPA, SLC25A27, NCOA3, PMP22, RFTN2, RGPD4, BCAM, EPC2, FOXP3, RBIS, GAL3ST1, ZNF354A, CIC, ARFGEF1, BCO1, RNF214, RAB3IP, DUSP11, ZNF585B, DOCK5, RBCK1, NPL, TFCP2, MAPK8, AMMECR1, CBS, C1QTNF9B, CLCN7, ZNF668, OPHN1, SLC25A29, ODAD4, SACM1L, AARS1, SEMA5B, LOXL1, EPRS1, FBN1, CGB7, DIP2B, SPATC1L, SLC3A2, PTGFRN, ERI1, ATP2B1, IFT88, SLC2A14, MAFF, NTN4, R3HCC1L, SPOCK1, ADAM12, AAAS, DOCK11, FRMD4A, ENO2, AREG, SESN2, PLPP4, IFRD1, LRRN4, ZNF584, CARD10, TCEA2, NAA50, SMURF2, CSNK1E, GPC1, TMEM45A, PAXBP1, PAQR5, FYB1, CDK18, CCDC177, TMEM205, CPD, MAST4, GRAMD2B, RASGRF2, PIH1D1, PTHLH, APOBEC3D, PDK3, DDIT4L, ZNF610, NMU, LAMA1, USP47, HSPH1, RXFP1, SHROOM4, DPYSL3, NPIPB8, ARID5B, IGFBP5, ESD, NFAT5, C12orf56, PTPRR, UPK3B, RIMS1, MRRF, KLHL8, WAPL, GUK1, BDNF, ATP5MC1, ATRNL1, LPCAT2, ZNF568, ACSL3, DNALI1, CXCR4, TGM5, ITPR1, EGR1, TRIO, CAPN2, PSG3, CFAP44, SREK1, REV1, LARGE1, INHBE, MT1E, NPIPA1, PAK3, EXO1, OPRPN, CCDC30, SPANXA1, AK1, TYW5, WARS1, HAVCR1, NCALD, ANO5, ATF4, DEPTOR, RPL39L, EPB41L1, PAIP1, SMCO2, PDIK1L, KRT83, H4C9, TGFB1I1, ULK4, NCEH1, PPAT, ZNF83, CTAGE1, PPP4R3A, PGAP2, FERMT2, OAS3, KLHL24, STARD9, SLTM, CTBP2, ZNF664, MOK, CLDN10, CD40, FHAD1, VPS39, SAT2, RAD52, HNRNPL, APOL2, IDS, PIK3R3, PACC1, TACSTD2, CEP19, ZNF260, CBY1, NREP, ESPL1, CARS1, PDE4D, TKT, PHIP, CD44, FLNA, SLC43A1, EMP3, VPS52, TMEM67, MYO5C, MCRIP1, OLFML3, SRA1, TIMP1, FUBP3, PDK1, GLIPR1, CNN1, POLH, RNASET2, GABRQ, TM7SF2, IFT38, SLC47A1, EMB, CA9, HIP1R, TCF4, MPDU1, IMPA2, NAV1, BARX2, FOSL1, MYPN, ADGRG1, RHBDD2, TBC1D8, MMP13, SEC63, LRRC3, STON2, ACKR3, NPIPB4, SLC47A2, BLTP1, PTCH2, NR2F6, ITGA5, COL8A1, MMS19, ZNF268, PMAIP1, NDNF, PHF7, TIMP3, IGFN1, ACSL1, TUBA4A, ARRDC1, SEPSECS, CKAP4, FAR2, ADAP1, BLK, PSD3, CNST, ZNF773, TRAPPC8, TAGLN, COL6A1, ZNF202, ZNF114, AVPI1, ROBO3, CDK2, FAM13A, SIX1, EZH1, CCDC47, RASSF6, RHEX, KIT, ORC4, NPIPB15, JMY, ABLIM1, CHRND, CEP290, TAMALIN, SMTN, TRIM2, REEP2, H2BC9, GSPT1, MYL9, WDR17, FGF18, SLIT3, NDRG1, CHD9, ADAMTS1, PPIG, RICTOR, NEMF, ATP1A3, SOCS4, CREBRF, IBTK, SPANXA2, LARP4B, BRD2, LVRN, PLEKHA6, SLC43A3, PREX1, SCNN1A, SLC38A7, MT1H, GCH1, H2AC20, SIRT1, G6PD, PSPH, NT5DC2, FNDC3B

Column: Table2.XLSX-MIA_PaCa-2HvsN20-Unnamed_3
Caption: Click here for additional data file
Genes (1208): SFXN3, NFKBIA, ATG2A, EPHX2, ARL15, AP1G1, PREPL, PARP14, COL27A1, ADGRG1, H2AZ1, SF3A3, RALGDS, ISG20, FAR1, CXCR4, GRAMD1B, MINDY1, SRSF6, GRPEL2, UTP20, HARBI1, MAML2, ZFYVE19, CAPN11, TIGD7, PDE4DIP, CTPS1, LNPK, ANO6, RUMY1, TIMM50, DICER1, MXI1, SARM1, ZC3HAV1, KLC1, LSM2, PNO1, PRPF39, KDELR3, BZW1, LRRC37A, CDK18, CLK3, PAF1, TBC1D2, DHX15, GBE1, PPIL2, CEP250, ATXN2, CAMSAP1, FMR1, ZNF532, PSRC1, CYCS, WBP2, HLA-F, SLC27A5, MTMR3, FCHSD1, GPER1, MTHFD2L, PIEZO2, ARHGEF25, ABCF1, PPP2CA, DLGAP5, OPTN, DCAF13, TMEM131, NAB2, CCNB1, THBS3, DNASE1L1, DNMT1, PPP1CB, MUC1, RPS5, SCAF11, MPHOSPH9, MARK2, RPL29, ZNF700, SCAF4, UBE4B, ZNF786, TYW1B, TAF15, EXOC4, PMPCA, EIF3L, POM121C, CAPN5, UBR5, DDIT4, S100A2, DIP2B, CORO1C, PCYT1A, KLHDC2, CREM, YEATS2, MRPL46, NBPF10, NDUFAF8, TCEA3, GOLGA8N, FCGRT, CALD1, USP7, CDC20, LCLAT1, ARHGAP11B, MYSM1, MNMIP1, PSMD3, GTPBP4, MARVELD2, BOLL, USP21, HMGN2, CRLF2, POLR2B, VAT1, OBSCN, ZFP69B, AURKA, STOM, MAP3K15, COL6A1, OGA, GABBR1, DDX31, ZDHHC13, EFHC1, SHTN1, TMEM116, TIPE1, ELF2, SATB2, CLPP, CCT2, SHANK2, RGL2, CDC123, IQGAP2, GPATCH4, APBB1, LRP1, RAB21, SETD3, NCOA5, ATP5PB, DDX20, CALCOCO1, NCOR1, VPS13C, SEC23IP, AKT1S1, BPI, MFGE8, S100A13, HNRNPU, KIF23, RPL27, MTMR11, TM9SF2, GPR137C, ATR, ZNF451, NONO, JAZF1, NIPAL2, RHCE, SMYD2, LSS, PARP3, CDH23, GK, LPIN3, SUPT16H, SRSF7, GPR75-ASB3, PAPSS1, RPS15A, ALKBH6, RAD18, RASSF4, SPC25, PTBP2, DBP, DPH2, NQO2, CARM1, TTC23, CASP8, DAGLB, CTTN, YPEL3, ZNF292, SFXN5, GJC1, BRWD3, EFNA3, CANX, ALOX5AP, RPS14, NUP88, DEPDC1, COL6A2, CHRFAM7A, MOB1A, SLC25A28, PPME1, TRPM7, ARMC10, N4BP2L1, ZNF195, GLYR1, ATP2A2, KIF22, L1CAM, DDT, SLC35F6, RPL11, TESMIN, OXSR1, LRRN3, NDOR1, ADGRE2, RPRD1B, BBIP1, NREP, GSN, FSTL3, DDX41, MTO1, ATP6V1D, STRA6, NAA15, PTPN20, AMOTL1, CNNM1, TMEM165, KATNBL1, CNTROB, ACAT1, CDKN3, NDST3, RPL26, CUL4B, JUP, HACD3, RPS18, TRA2A, CCNQ, TUBA1A, RIN1, PDE8A, DEF8, MYBBP1A, EFNB2, PSMA5, GAB1, MAX, BNIP3L, OASL, PIAS2, EIF4ENIF1, CCNF, GRB7, LETM1, HK2, SLC19A1, EIF4G1, KCNMA1, PDK3, GSAP, B2M, AKR1C2, MBTD1, PRRT1, PRKCZ, DAP3, SLC44A1, SIGIRR, PFKFB3, CMC2, TIMM23, SMIM12, CLDN4, U2AF1, BCS1L, PDSS1, SCFD1, KCNQ2, SCLY, TMEM63B, TSPAN9, MAD1L1, CENPA, URI1, SUV39H1, FGFR1, DZIP3, PPM1G, UBE2G2, HOXC8, CFAP44, QPCT, ITSN1, NEK3, TMEM231, GNE, PLEKHH1, PHC1, NPM1, RUMY3, ENDOG, AP5S1, NUF2, POLR1C, COMMD7, JPT1, PRRG4, KDM4B, YWHAH, NAP1L1, RBM14, BTBD8, DGKD, GLDC, SLC2A3, TDRD7, PRRC2A, SEMA4B, ARHGDIA, CEP162, DENND4A, CNOT11, L3MBTL1, GPI, KRT8, IMPA1, ACSF3, GLS, TUBG2, FBXL2, ACSS2, P4HA1, IFRD2, MPV17L2, TRIP13, SLC9A7, AKR1C1, KANSL1L, ZNF764, CSPG5, RHOB, MICAL2, CDK2AP2, NDUFA5, MAPT, RAB6B, ADAMTS4, HNRNPAB, LRCH3, RABGAP1L, SLC5A6, PNISR, MATCAP2, ORC2, RPL37, PEG10, FHL1, HOXA1, RECQL5, GABARAPL1, RPL7, SPG11, TP53I11, VDAC2, AUNIP, PSMB8, WBP11, P3H4, CPT1A, MAP4K5, LINS1, ETV5, SKIC2, ANKRD37, RBM28, PPARA, CARMIL1, UBXN6, BAG6, HDDC2, KDSR, CHORDC1, USP25, EIF4G3, RAP1GAP2, G3BP1, SERHL2, SLC29A1, TUBB4B, WDPCP, ATP5F1A, RBFOX2, CDC23, KMT5A, ADM, TPX2, TOE1, PROSER1, SOS1, CIBAR1, DENND3, PFKL, ECI2, RABL2A, SRRM1, TNIP1, RPL31, TRPC1, AOAH, TMEM87B, MRRF, RPP14, KHDRBS1, HIF1A, HNRNPD, MSI1, ZNF506, F2RL2, PATJ, SEMA3C, LYPLAL1, HOXB9, VRK3, CCND3, DEAF1, INTS3, TCAF2, SIX1, SPATA7, BRWD1, KIF20A, KDM7A, TDP1, AMPD3, TCF7, CMTM7, HEXA, RGPD4, PLB1, VAPB, USP9X, P4HA2, WDR4, NKAIN1, PLXNA3, PDLIM2, RPL36A, CUTA, COG2, VEPH1, THAP6, GTF2H1, PPFIA4, PITRM1, RBPMS2, RAVER1, RBM14-RBM4, ZNF674, POP1, ZMIZ2, ITGAV, SAT1, SRRD, NXF1, SH3YL1, IFNL2, GPR160, NUP160, LIMS2, NEDD4L, FNTB, MRPS23, PCDH11X, ALDOA, IDS, IBTK, KRI1, IRF9, ANKRD36, BORCS7, TMEM14B, SMOX, LRRFIP2, CSRP2, ID2, EEF2KMT, DIMT1, G2E3, GTF2E2, GYG1, TSC22D3, APH1A, BSCL2, LPAR2, VKORC1, GSTM4, CUL7, CELSR1, TUBGCP2, ABHD18, WDR73, DDX60L, AP3B1, COCH, WDR62, AMZ2, ENO2, ANKLE2, ASTN2, CSNK2A1, KCTD7, ING4, MCF2L, ZNF823, PRC1, RPS24, COL6A3, BAZ2A, NET1, AHCYL1, CCNG2, HNRNPH3, JRKL, CA5B, DHX34, PTMA, HDAC1, LGALS8, SEMA6B, FYTTD1, ZMPSTE24, XPNPEP1, CDC25B, RANGAP1, RPS17, SATB1, NOLC1, PDZD7, RNF220, DDX39A, RNF24, PTTG1IP, MMS19, MED18, HERC6, RAC2, HLA-C, TOR3A, ADAM8, NUDT4, TMEM44, PREB, RPS25, CHMP2A, UTRN, FOXP1, ZNF429, OSTF1, KPNA2, DIABLO, NUP50, MBD1, LMNB1, UBE2L6, KIAA1549L, TNFRSF9, EIF2B4, EFEMP2, CPNE3, SNRPA1, NR1D1, ACACB, UPK1A, EIF4A3, BCKDHA, ZNF263, TRPV2, MALSU1, RASSF5, TMEM170A, C1S, DUSP15, MIMS1, NAA50, SRRT, ATP5MG, KXD1, BECN1, TGFB1, AMD1, NAT9, HNRNPA0, ENO1, PSMD12, DST, LDHA, PTPA, SNAP25, ITM2B, PTCD3, PHACTR4, RGS4, PPP4R1, RRP36, YLPM1, AP5Z1, HAPLN1, DLD, MPI, RNPC3, MOB4, CEP135, HYKK, NOL3, MRPL17, SLC2A14, CDC16, WDR74, DEPDC5, LDHD, SP100, LPCAT3, ARPC4-TTLL3, GMPPA, RPL30, GTSE1, GRK6, IRF1, RPS4X, PDHA1, NCAPD2, CYFIP1, KDM4C, IDH3A, HUWE1, ZMYND12, ZC2HC1A, SLC47A1, RPL34, PSAT1, CYB5R3, EXOC6B, CIMIP2A, GAPDH, ZNF215, ALG13, ADD3, PSME1, AKR1C3, CERCAM, SF3B4, PJA2, PDCD2L, PIH1D1, PGM1, PRCC, HK1, FNIP2, TXN, USP3, NOP2, ATPSCKMT, TMEM201, TRIP12, CARMIL3, BTN3A3, SLC38A12, CRELD2, PSAP, ABLIM1, GGCX, PLD3, NOP16, CHD1L, ANKRD40, CARS2, SEC31B, PSMG4, PDK1, ACD, CALB1, RAB11FIP1, CALM3, PRELID2, MAGED2, DNTTIP2, PRKAG2, RNF213, UBE2S, FBXO17, IRX5, PMAIP1, RIGI, CSF2RA, PNP, ZFP36, OSGIN1, CASP10, LIMS1, TROAP, CFAP299, SHROOM3, ACAD10, APEX1, ZP3, RPA1, AMPD2, KIF20B, TOR1AIP2, ALDOC, RTCB, FSCN1, CA11, AKT3, HLA-B, PITX1, E2F4, TBC1D15, CENATAC, HSPG2, ETF1, STAG2, RWDD4, IL20RB, SMN1, HASPIN, RASGEF1A, NSMCE2, TUBGCP4, BTN3A1, AHCTF1, IFIT2, THRA, SMAD9, DEPP1, PLS1, SPCS3, ARLN, MET, MEF2A, TIAM2, PDLIM5, SIAE, TFB2M, DYNC1I2, RRM2, DENND5A, CARF, TNNT1, CBLL1, ABTB1, APOC1, SNX25, YTHDF1, ZNF738, C2orf81, LIFR, PSME3, MYO9A, KIF13A, HSPA9, ARRDC3, RPLP0, MTA2, SEC61A2, TMX1, DENR, EXOSC1, PRICKLE3, ZNF619, CUL3, CDCP1, ADAMTSL5, U2AF1L4, TIMM44, P2RX5, FNDC3B, TSPYL2, MAP2K6, PA2G4, CCDC82, PSMD5, ARL6IP6, YIPF4, WDR77, ZNF875, TRAPPC12, MYO9B, NDFIP1, DLG1, PUS10, IGF2, RAB11FIP5, KIF18A, ZC3H18, GSE1, TRIM16, FTH1, ABCE1, TNPO2, MRI1, BCLAF1, TMEM144, MAT2A, UNC119, MAPK7, ARAP1, PDLIM1, CLTB, CP, BTN3A2, NDRG1, PFKP, GAS2L3, LPAR3, INTS10, ARHGAP17, GLB1L2, USP39, RBIS, CRACDL, ZNF384, CRYBG3, SLC22A17, ATM, SLC3A2, SPICE1, PAM, PDZD11, RBL1, DNAJA1, CYP2W1, PI4KA, ZC3H6, NUS1, VDAC3, SLC27A1, FDPS, CSTF3, SERPINB8, SDCBP, ARMCX6, HMBS, DCAF5, ZNF577, EIF3J, TACC3, CDCA2, VCPKMT, NIBAN2, ATP9B, HECW1, HDAC5, MAEA, PCMTD1, TIMM9, GEMIN5, KIAA2013, ERI1, SLC25A44, DYNC2H1, UNC93B1, ZBTB25, PKD1L2, CFAP96, ATG10, ATP5F1C, PSPC1, IFIT3, MIIP, ALDH3A2, KLF3, UBIAD1, CEP57L1, ELAVL1, ABCA4, TFRC, KRTAP5-1, RBM4, PNRC1, LGALS3, SNAPC3, SPAG16, ASPH, ANAPC7, ANKRD17, CPNE7, PDCD2, MBD4, GABARAP, ADAMTSL1, HCCS, DNAJB1, NBDY, SRSF3, ZNG1E, VPS45, DDX55, PLIN2, GORASP2, WASHC3, RASSF8, STT3A, TSEN2, ANKRD12, BBX, PITPNA, KNSTRN, ZDHHC6, METTL21A, LYST, C2CD5, PHF21A, MINK1, PLEKHA2, SLC2A13, HLA-E, NPIPB4, NFKB2, NPIPB6, TAPBPL, HMGB3, WNT10B, BHLHE40, MRPS30, RLF, ATL2, UBE2J2, OSBPL1A, GPN3, COPS7B, ELMOD3, L3MBTL2, TCP11L2, YTHDF2, SLC17A7, PALLD, MEIS3, TMEM138, TIMM21, IL40, ASAP2, HLA-A, CCAR2, XPO1, CCL5, ALG2, RPS9, TPRG1, RPL37A, DOCK6, KCTD9, RDX, GRAMD2B, SIDT2, RIPK4, UBE2C, KCNE4, OGT, SRSF1, GOLGA6L10, PRP4K, ZMYND8, SAFB2, CCDC138, SERPINA3, CFAP300, CENPI, UPRT, TUBD1, SORT1, MCAT, TMEM50B, RIN2, GET1, REPS1, SPIDR, TRA2B, CD164, ZBTB1, TMEM167A, DARS1, WDR75, IFNL3, NTAN1, APOL6, STARD7, KLC2, CD163, DNAAF9, NUDCD3, PHF19, PTGES3, MANF, MYL6B, MPLKIP, RPS23, GTF2I, TAF4, PLK1, ERO1A, PPP1R3E, CD44, NEDD4, ENO3, SPAG4, FOXO3, TIAL1, KLHL7, WFDC3, SGK3, RBM8A, MGAT1, RAB24, PMP22, WNK1, RPL14, STMN3, COL5A1, ZNF567, ECT2, AP5M1, RPS27A, GYS1, SIGMAR1, FAXDC2, ZNF273, ATP5MC2, EIF5A, HES1, KCNN4, S100A3, PSMB9, TUBB4A, TMEM40, STAG3, RNF10, CCT5, FANCA, PLEKHB2, LMBR1L, NF1, SHH, CD68, ASCC1, CALR, FN3KRP, DGKA, NUP37, UBAC1, CEPT1, IFT122, PSMC6, CFLAR, ZNF81, PGK1, GLMP, H1-0, RPL22L1, SPTBN1, PFN2, NT5DC2, ASB9, GOT1, TUBB2B, SEMA6C, PDCD11, C5orf63, RRP12, LOX, PDE9A, TTLL4, MIGA2, BHLHE41, NPIPB3, PITPNB, FAM162A, CCND1, MMACHC, PPWD1, SHFL, RGS5, S100A16, NFXL1, NEU3, RBM39, RAB27B, SH3RF2, CNIH3, SRPK2, CCDC190, PMM2, PTCH1, RPL12, GRWD1, ATP8B2, PTP4A2, B4GALNT3, ALG8, GLCCI1, MRPL51, CNN3, FAM219A, MTA3, CCNB2, XRCC3, UMPS, ACSM2A, HIKESHI, ATF7IP, RGPD3, MCM7, AGRN, STIP1, OSBPL10, ANKZF1, NAA60, RPL22, CALCOCO2, F2RL1, CDCA3, UBAP2L, IL18BP, TMEM141, DHRS2, DDX56, POLR2D, PIM1, ERRFI1, RPL9, TLE6, ENOSF1, PLSCR1, MAP3K8, PRPF38A, ANKRD36B, SF1, APOBEC3F, GAS1, SLC22A23, COG6, CA9, SMYD4, PXMP2, ALDH1A3, DDX24, NOP58, INPP4B, SETD5, INSIG2, CLK4, AGO4, HILPDA, RBM34, BIRC3, KDM2B, SEC24D, BUB1B, POM121, CCDC150, GAD1, STX4, BUB1, KDM3A, GUK1, RPS19, WTAP, SAMM50, GNAO1, DOK4, ILF2, FAM13A, CENPN, UBC, MAOB, FAABTP, HLA-G, NOC4L, RUFY2, RPLP1, TET2, IMMP1L, WT1, DDX3X, SLCO1B3, FUS, COPB2, ACSM2B
